Paper: PMC11367868
Gene lists read by software from the paper's tables and supplementary files (Rummagene). Names were converted to human gene symbols, whatever the organism studied; row order is not kept.

Column: 13045_2024_1592_MOESM2_ESM.xlsx-Sheet1-For_site-directed_mutagenesis
Genes (10): BRD9, CRBN, CSNK1A1, IKZF1, IKZF2, IKZF3, MBD3, MYC, TCEAL1, ZNFX1
